Paper: PMC4528370
Gene lists read by software from the paper's tables and supplementary files (Rummagene). Names were converted to human gene symbols, whatever the organism studied; row order is not kept.

Column: NIHMS697383-supplement-1.doc-1-Supplementary_Table_1_Rare_damaging_variants_shared_by_two_indigenous_pedigree_members_with_chronic_otitis_media_and_with_exome_sequence_data_4
Caption: **Supplementary Note**
Genes (6): A2ML1, AKAP6, DGKH, MYO7B, NOSTRIN, PLD2
